Source: Rummagene, which extracts columns of genes from supplementary tables. Genes are given as human symbols even where the study used another organism, and not in the table's order.

Genes (14): ACE ALB APP ESR1 FOS GRIN2B HIF1A IFNG IL10 IL1B IL6 NFKB1 NR1H4 TNF
Column: foods-14-01095.nxml-Table_4-Unnamed_0

Paper: PMC11988534
